Gene lists read by software from the paper's tables and supplementary files (Rummagene). Names were converted to human gene symbols, whatever the organism studied; row order is not kept.

Genes (22): FGF16, FGF18, FGF19, FGF21, FGF4, FGF11, FGF7, FGF23, FGF9, FGF13, FGF1, FGF20, FGF8, FGF17, FGF14, FGF12, FGF10, FGF2, FGF6, FGF5, FGF3, FGF22
Column: JTE2010-218142.nxml--Gene
Caption: **Table 1**  Physiological effects of the human FGF geneFGF1FGF2FGF3FGF4FGF5FGF6FGF7FGF8FGF9FGF10FGF11FGF12FGF13FGF14FGF16FGF17FGF18FGF19FGF20FGF21FGF22FGF23

Paper: PMC3042641
